Paper: PMC10583579
Source: Rummagene, which extracts columns of genes from supplementary tables. Genes are given as human symbols even where the study used another organism, and not in the table's order.

Column: jcav14p3151s2.xlsx-TableS1-TableS1_The_52_pyroptosis-related_genes_included_in_our_research
Caption: Supplementary tables  Click here for additional data file
Genes (52): PRKACA, BAK1, GSDMB, CHMP2B, NOD2, PJVK, CASP1, TIRAP, IL1B, IL1A, CHMP2A, IL18, NLRP2, NOD1, GZMA, GSDMA, TP63, NLRC4, NLRP1, CASP5, PLCG1, ELANE, CASP4, CHMP4C, AIM2, BAX, SCAF11, PYCARD, TP53, NLRP7, CHMP3, HMGB1, CASP9, GPX4, GZMB, CASP6, NLRP6, CHMP7, IRF1, CASP3, GSDMD, CYCS, GSDMC, NLRP3, TNF, GSDME, IRF2, CHMP4B, CASP8, IL6, CHMP6, CHMP4A

Column: jcav14p3151s2.xlsx-TableS2-TableS2_The_1122_lncRNAs_that_have_significant_expression_correlation_with_pyroptosis-related_genes
Caption: Supplementary tables  Click here for additional data file
Genes (48): CASP6, IRF2, CASP8, GZMB, CASP9, BAX, SCAF11, CASP4, NLRP1, IL1A, CASP3, HMGB1, IL18, CHMP2B, GSDMB, CHMP4A, CYCS, IL6, BAK1, GSDMA, PJVK, CHMP7, NLRP3, GZMA, IRF1, GPX4, TNF, PLCG1, CASP1, CHMP4B, AIM2, IL1B, PRKACA, GSDMD, NOD2, GSDME, GSDMC, CHMP3, TIRAP, NLRP7, TP53, CHMP2A, TP63, NLRC4, CHMP4C, CHMP6, NOD1, PYCARD

Column: jcav14p3151s2.xlsx-TableS4-TableS4_The_29_pyroptosis-related_genes_that_are_dysregulated_between_ovarian_cancer_and_normal_ovarian_tissues
Caption: Supplementary tables  Click here for additional data file
Genes (29): CASP9, CASP5, PLCG1, NLRP2, IL1A, IL18, IL1B, PYCARD, NOD1, AIM2, GSDMA, NLRP1, ELANE, NLRP7, GZMB, GZMA, TNF, PJVK, BAK1, GSDME, GPX4, TP63, GSDMC, TP53, GSDMD, CASP8, IRF1, CYCS, CHMP4C
